Paper: PMC11850761 (part 6 of 7)
Source: Rummagene, which extracts columns of genes from supplementary tables. Genes are given as human symbols even where the study used another organism, and not in the table's order.

Column: CTM2-15-e70177-s002.xlsx-MT-up_DEM_targets-Upregulated_DEM_targets_in_MT
Genes (884): A2M, AASS, ABCA6, ABHD13, ABHD2, ABHD5, ABI3BP, ABLIM1, ACADSB, ACER3, ACSL3, ACTR3, ACVR1, ACYP2, ADAM10, ADAM17, ADARB1, ADCY3, ADCY9, ADD3, ADGRL2, ADIRF, ADRB1, ADRB2, AFF3, AGO4, AGTPBP1, AGTR1, AHCYL2, AHNAK, AKAP13, AKIRIN1, AKR1C1, AKR1C2, AKTIP, ALCAM, ALDH1A1, ALDH2, ALDH3A2, ALDH6A1, ALOX5, ALOX5AP, AMOTL1, ANGPT1, ANKRD29, ANKRD44, ANKS1A, ANTXR2, ANXA3, APLP2, APPL1, AQP4, ARAP2, ARFGEF3, ARGLU1, ARHGAP18, ARHGAP24, ARHGAP28, ARHGAP5, ARHGEF26, ARHGEF6, ARID5B, ARIH1, ARIH2, ARLN, ARMCX4, ARRB1, ARSB, ASAH1, ASF1A, ATOH8, ATP11A, ATP13A4, ATP6V1A, ATP8B2, ATXN3, AZI2, B3GALNT1, B3GNT2, B3GNT7, B4GALT1, BAG2, BBIP1, BCAP29, BCOR, BDNF, BEX4, BICD2, BLOC1S6, BLTP1, BLVRA, BMP2, BMP5, BMPR2, BORCS7, BRD10, BTG2, BTG3, C1S, C1orf198, C6orf120, C9orf72, CA13, CAB39, CACNA2D2, CADM1, CADPS2, CALCRL, CAMK2D, CAPN7, CAPZA2, CARD6, CASP1, CASZ1, CAV1, CAV2, CCBE1, CCDC126, CCDC50, CCDC69, CCDC85A, CCN2, CCNI, CCPG1, CCSER2, CD44, CD47, CD55, CD58, CD59, CD69, CD74, CD83, CDC14B, CDC37L1, CDC42EP3, CDC50B, CDH13, CDKN1C, CECR2, CELF2, CERT1, CFD, CFL2, CFLAR, CGNL1, CHMP1B, CHP1, CHRDL1, CITED2, CLDN11, CLDND1, CLEC14A, CLEC7A, CLIC2, CLIC5, CLIP4, CNOT4, CNOT6L, CNOT8, CNR1, CNTN1, COA1, COL14A1, COL4A4, COLEC12, COX7B, CPEB3, CPM, CRBN, CREB1, CREBL2, CREBRF, CRIM1, CRK, CSRNP1, CTNNA1, CTNNB1, CTSH, CTTNBP2NL, CUL3, CXCL12, CYBRD1, CYP2U1, CYRIA, CYSLTR1, CYYR1, DACH1, DAPK1, DAZAP2, DCP1A, DCTN4, DDAH1, DDR2, DENND3, DENND4A, DHCR24, DICER1, DIS3, DKK3, DLC1, DLG1, DMD, DNAAF9, DNAJA1, DNAJB1, DNAJB4, DNM3, DOCK11, DOCK4, DOCK9, DOK6, DPH3, DST, DSTN, DUOX1, DUSP1, DUSP6, ECM2, EDN1, EDNRA, EDNRB, EEF1A1, EFCAB14, EFEMP1, EID1, EIF1, EIF3F, EIF4EBP2, ELOVL5, EML1, EML4, EMP1, EMP2, ENPP2, ENPP4, EOGT, EPAS1, EPB41L2, EPB41L3, EPHA4, EPS15, ERAP1, ERG, ETF1, ETV1, ETV5, EVI5, EXOC5, EXT1, EYA4, FAABTP, FAM107A, FAM13B, FAM13C, FAM177A1, FAM76A, FAR1, FAS, FAT3, FAT4, FBLN1, FBLN5, FBXO3, FBXW11, FER, FEZ1, FGF2, FGF7, FGR, FHL1, FILIP1L, FKBP7, FLI1, FMO5, FNIP2, FOS, FOXF1, FOXF2, FOXN3, FOXP1, FPR2, FREM2, FRMD3, FRMD4A, FRY, FST, FYCO1, FYN, FYTTD1, FZD5, GAB1, GABRB2, GADD45B, GALC, GAS1, GATA6, GCA, GFRA1, GGA2, GIMAP6, GJA1, GK, GLRB, GMFG, GNA14, GNAQ, GNG11, GNG2, GNL1, GPC3, GPC4, GPD1L, GPM6A, GPM6B, GPRC5A, GRK5, GSAP, GSN, GSPT1, GSTM5, GUCY1A2, H2AZ2, H3-3B, HACE1, HBEGF, HEG1, HERPUD2, HHIP, HIF3A, HIP1, HIPK1, HIPK3, HLA-DPA1, HLA-DRB1, HLA-E, HLF, HMCN1, HNMT, HNRNPA0, HNRNPD, HNRNPU, HOPX, HPGD, HSD17B4, HSDL2, HYCC1, ICAM2, ID4, IDS, IFIT3, IFNAR1, IFT57, IGF1, IGSF10, IL1B, IL1R1, IL6R, IL6ST, IL7R, INMT, INPP1, INPP5A, IRAK3, ITGA8, ITK, ITM2A, ITM2B, ITPR1, ITPRIP, ITSN2, JAK2, JAM2, JPH1, JUNB, KANK2, KANK3, KAT2B, KBTBD2, KCNAB1, KDR, KDSR, KIDINS220, KIT, KLF11, KLF2, KLF3, KLF4, KLF9, KLHL20, KPNA3, KPNA5, LAMA2, LAMP3, LAT2, LCP1, LDB2, LDLR, LEPR, LGALSL, LIFR, LILRA2, LIMCH1, LIMD1, LMBR1, LMCD1, LMO2, LMO7, LNX2, LPAR1, LPIN2, LPL, LRCH1, LRCH2, LRP6, LRRFIP1, LRRN3, LTA4H, LTBP2, LURAP1L, LYST, LZTFL1, MACROH2A1, MAGI2, MAGI3, MALL, MAN1A1, MAOA, MAP1LC3B, MAPRE2, MAT2A, MAX, MBIP, MBNL1, MBOAT1, MCC, MCEMP1, MCL1, MDFIC, ME1, MED21, MEF2A, MEF2C, MEGF9, MEIS1, MFSD2A, MGP, MID1IP1, MIDEAS, MKLN1, MLLT3, MMRN2, MNDA, MOXD1, MSRB3, MTM1, MTMR12, MTRR, MTURN, MVB12B, MXD1, MYADM, MYH10, MYH11, MYL9, MYLIP, MYLK, MYO1B, MYO5C, MYO6, MYOCD, MYZAP, N4BP1, N4BP2L2, NAV3, NCF2, NCKAP5, NCOA1, NDN, NDNF, NDRG2, NEBL, NEDD4L, NEDD9, NEGR1, NEK7, NFATC3, NFIA, NFIB, NHSL1, NIBAN1, NIPSNAP3A, NKD1, NLRP1, NNT, NOAZFP, NOL7, NOTCH2, NPC2, NPNT, NPR3, NR2F1, NR3C2, NR4A1, NR4A3, NT5DC1, NTN4, NTRK2, NXPE3, OAS2, OASL, OAT, OCLN, OLFM1, OLR1, OMD, OPTN, OSBPL1A, OSTM1, OTUD1, OTULINL, PABIR1, PAFAH1B1, PALLD, PALS1, PAPSS1, PAPSS2, PARVA, PBRM1, PBX3, PCDH9, PCDHB16, PCGF5, PCYOX1, PDCD6IP, PDE3A, PDE3B, PDE5A, PDK4, PDLIM3, PEA15, PEAK1, PEAR1, PECAM1, PELI1, PER1, PER3, PFKFB2, PGAP1, PHACTR2, PHF2, PIAS1, PID1, PIEZO2, PIGR, PIK3C2A, PIK3R1, PIP4K2A, PJA2, PKIA, PLAT, PLCB4, PLCE1, PLEKHF2, PLEKHG1, PLEKHM3, PLPP3, PLS3, PLSCR4, PLXDC2, PLXNA2, PMP22, PNISR, PNRC2, PPM1A, PPM1D, PPM1K, PPP1R12B, PPP1R2, PPP2R5A, PPP2R5C, PPP3R1, PPP6C, PRELP, PRICKLE1, PRICKLE2, PRKAR1A, PRKAR2B, PRKCB, PRKCE, PRKCH, PRMT2, PRNP, PSEN1, PSIP1, PSMD11, PTGER4, PTGIS, PTGR3, PTPN13, PTPN21, PTPRC, PTPRD, PTPRE, PTPRG, PURA, PXK, PXMP4, QKI, RAB11A, RAB11FIP1, RAB11FIP2, RAB14, RAB23, RAB27A, RAB8B, RALA, RALB, RALGAPA2, RAPGEF2, RAPGEF5, RAPH1, RASGEF1B, RASSF2, RASSF3, RASSF9, RBL2, RBM18, RBMS2, RCAN1, RDX, RECK, REV3L, RFTN1, RGMB, RGS2, RHOA, RHOB, RNF11, RNF125, RNF146, RNF182, RNF38, RNFT1, ROBO2, ROBO4, ROCK1, ROR1, RPS6KA2, RPS6KA3, RRAGD, RTKN2, S100A3, S100A4, S1PR1, SAMD5, SAMD9L, SAMHD1, SAP30L, SATB1, SCARB2, SCARF1, SCD5, SCML1, SCN1A, SCNN1G, SCOC, SCPEP1, SDC2, SEC14L1, SEC22C, SEC62, SEC63, SECISBP2L, SEMA3E, SEMA5A, SENP6, SERINC1, SERINC3, SERTM1, SESTD1, SGCB, SGIP1, SGK1, SGMS1, SGMS2, SH2B3, SH3BGRL, SH3D19, SH3RF2, SHANK3, SHE, SHISA2, SHISA3, SHROOM4, SKAP2, SKP1, SLAIN1, SLAIN2, SLC15A2, SLC17A5, SLC1A1, SLC22A15, SLC22A3, SLC24A3, SLC26A9, SLC30A4, SLC35A1, SLC39A8, SLC40A1, SLC44A1, SLC6A4, SLCO3A1, SLFN11, SLIT2, SLK, SMARCA2, SMARCA5, SMIM14, SMURF2, SNAP23, SNCA, SNRK, SNTB2, SNX1, SNX12, SNX2, SNX25, SNX3, SNX30, SORT1, SOS2, SOWAHC, SPATA13, SPATS2L, SPOCK2, SPRED2, SPRING1, SPRY1, SPRY2, SPTBN1, SRPX, SSBP2, SSH1, ST3GAL5, ST6GALNAC3, STAC, STAM2, STARD13, STARD9, STAT3, STEAP4, STIM2, STING1, STK17A, STK17B, STOM, STX11, STX12, STX7, SUSD6, SVEP1, SVIL, SYNE1, SYNJ2BP, SYNM, SYNPO2, SYPL1, TAB2, TACC1, TAF9B, TAGAP, TAL1, TANC1, TAPT1, TBC1D4, TBCEL, TCEAL1, TCEAL7, TCF21, TCF4, TDRD7, TEK, TENT5B, TGFB2, TGFBR2, TGOLN2, THBD, THRB, TIMP2, TIMP3, TJP1, TJP2, TLCD2, TLE4, TLR4, TM4SF1, TM6SF1, TM9SF3, TMEM170B, TMEM237, TMEM243, TMEM245, TMEM41B, TMEM43, TMEM47, TMEM50B, TMEM9B, TMOD2, TMOD3, TMPRSS2, TMT1A, TNRC6B, TNS1, TNXB, TOR1AIP1, TOX2, TREM1, TRHDE, TRIL, TRIM36, TSC22D3, TSPAN13, TSPAN2, TSPAN3, TSPAN31, TSPAN7, TSPYL1, TTC28, TTC39B, TTLL7, TTN, TWIST2, TXNDC16, TXNIP, TXNL1, TYRP1, UBE2B, UBL3, UBR2, UBR3, UNC13B, USP25, USP38, UST, UTP14C, UTRN, VAMP3, VAMP4, VAPA, VEPH1, VGLL3, VIPR1, VKORC1L1, VLDLR, VSIG2, VSTM4, VTI1B, WASF3, WBP4, WDR47, WLS, WNT2B, WWC2, WWTR1, ZBTB21, ZBTB47, ZC3H14, ZCCHC24, ZDHHC2, ZDHHC3, ZEB1, ZEB2, ZFP36, ZFP36L2, ZFPM2, ZFYVE21, ZHX1, ZMIZ1, ZMYM6, ZMYND11, ZNF106, ZNF331, ZNF704

Column: CTM2-15-e70177-s002.xlsx-Correlation_analysis-AD-Gene_ID
Genes (1198): ABCA3, ABCA6, ABCA8, ABCG1, ABI3BP, ABLIM3, ACACB, ACADL, ACKR1, ACKR3, ACKR4, ACOXL, ACP5, ACTA2, ACTG2, ACTR3, ACVRL1, ADAM12, ADAMDEC1, ADAMTS1, ADAMTS15, ADAMTS8, ADAMTS9, ADAMTSL3, ADARB1, ADCY4, ADCY9, ADGRD1, ADGRE5, ADGRF5, ADGRG6, ADGRL2, ADGRL4, ADH1B, ADIRF, ADRB1, ADRB2, ADTRP, AFAP1L1, AFF3, AGER, AGR2, AGTPBP1, AGTR1, AGTR2, AHNAK, AK4, AKAP12, ALDH1A1, ALDH1A2, ALDOA, ALKAL2, ALOX5, ALOX5AP, AMOTL1, ANGPT1, ANGPTL1, ANK2, ANKRD1, ANKRD29, ANLN, ANO1, ANO9, ANOS1, ANPEP, ANTXR1, ANXA1, ANXA3, ANXA8, ANXA8L1, AOC1, AOC3, AP1S2, APOBEC3B, APOL3, APOLD1, AQP1, AQP4, AQP9, ARAP2, ARAP3, AREG, ARGLU1, ARHGAP18, ARHGAP24, ARHGAP29, ARHGAP44, ARHGAP6, ARHGAP8, ARHGEF15, ARHGEF26, ARHGEF37, ARHGEF40, ARHGEF6, ARL13B, ARMCX1, ARRB1, ARRDC4, ASPM, ATAD2, ATF3, ATP10A, ATP10B, ATP13A4, ATP1A2, AURKA, AXL, B3GALNT1, B3GNT5, BAIAP2L1, BASP1, BCHE, BCL2A1, BDNF, BEX5, BIRC3, BIRC5, BMP2, BMP5, BMPR2, BRIP1, BTG2, BTN3A3, BTNL9, BUB1, BUB1B, BZW2, C14orf132, C16orf54, C1GALT1, C1QA, C1QC, C1QTNF7, C1orf116, C1orf162, C1orf198, C2CD4A, C3orf70, C4BPA, C5AR1, C7, C8orf88, CA2, CA3, CA4, CAB39L, CACHD1, CACNA1D, CACNA2D2, CADM1, CALCRL, CALD1, CALM1, CAMK2N1, CAMTA1, CARD16, CASKIN2, CASP1, CASQ2, CASZ1, CAT, CAV1, CAV2, CAVIN1, CAVIN2, CBFA2T2, CBX3, CBX7, CCBE1, CCDC102B, CCDC3, CCDC34, CCDC50, CCDC68, CCDC69, CCDC85A, CCL2, CCM2L, CCN1, CCN2, CCN5, CCNA2, CCNB1, CCNB2, CCND2, CCNE1, CCNE2, CCNL1, CCRL2, CD163, CD274, CD300LF, CD300LG, CD302, CD34, CD36, CD47, CD52, CD69, CD74, CD83, CD93, CDC20, CDCA5, CDCA7, CDH19, CDH5, CDK1, CDKN1C, CDKN2B, CDKN3, CDO1, CEBPD, CENPA, CENPE, CENPF, CENPK, CENPU, CEP55, CES1, CFD, CFL2, CFLAR, CGNL1, CH25H, CHI3L2, CHN1, CHRDL1, CIMIP1, CITED2, CKS1B, CKS2, CLDN11, CLDN18, CLDN5, CLEC12A, CLEC14A, CLEC1A, CLEC3B, CLEC7A, CLIC3, CLIC5, CLU, CNN3, CNRIP1, COL12A1, COL13A1, COL4A3, COL4A5, COL6A6, COLEC12, CORO1C, COX4I2, COX7A1, COXFA4L3, CPA3, CPED1, CRIM1, CRISPLD2, CRTAC1, CRTAP, CRYAB, CSF2RB, CSF3, CSGALNACT1, CSRNP1, CSRP1, CSRP2, CSTA, CTNNAL1, CTSV, CX3CL1, CX3CR1, CXCL12, CXCL13, CXCL16, CXCL2, CXCL3, CXCL5, CYBB, CYBRD1, CYGB, CYP2B6, CYP4B1, CYRIA, CYS1, CYYR1, DAB2, DAB2IP, DAPK2, DCHS1, DCN, DENND2A, DENND3, DEPDC1, DEPP1, DES, DIAPH2, DIXDC1, DKK2, DKK3, DLC1, DLGAP5, DLL1, DMBT1, DMD, DNAJB1, DNAJB4, DNASE1L3, DOCK11, DOCK8, DOK6, DPEP2, DPH3, DPT, DPY19L1, DPYSL2, DRAM1, DSEL, DSP, DST, DTYMK, DUOX1, DUOXA1, DUSP1, DUSP6, DUSP7, E2F8, EBF1, ECM2, ECRG4, ECT2, EDN1, EDNRB, EEF1A1, EFEMP1, EGFL7, EGLN3, EGR1, EGR3, EIF1, EIF4A1, EIF5, ELAPOR2, ELMO1, ELOVL6, EMCN, EML1, EMP1, EMP2, EMP3, ENG, ENPP2, ENPP4, ENTPD1, ENTREP1, EOGT, EPAS1, EPB41L2, EPB41L5, ERG, ERO1A, ESAM, ESCO1, ETS1, ETS2, ETV1, ETV5, EVA1A, EXOSC7, EYA4, EZH2, F8, FABP4, FABP5, FADS3, FAM107A, FAM162B, FAM167A, FAM184A, FAM20A, FAM241A, FAM43A, FANCD2, FANCI, FAS, FAT3, FAT4, FAXDC2, FBLN1, FBLN5, FBP1, FBXL7, FBXO32, FCER1A, FCER1G, FCGR1A, FCGR2A, FCGR3A, FCGR3B, FCN3, FCRL5, FEN1, FER, FERMT2, FEZ1, FGD5, FGF2, FGF7, FGFBP2, FGFR4, FGL2, FGR, FHL1, FHL5, FIBIN, FIGNL1, FILIP1, FILIP1L, FLI1, FLRT3, FLT1, FMO2, FMO3, FOS, FOSB, FOXF1, FOXM1, FOXP1, FPR1, FRAS1, FRMD3, FRMD4A, FRMD4B, FSTL1, FUT8, FXYD1, FXYD6, FYN, FZD4, GAB1, GADD45B, GALNT18, GAS1, GAS6, GATA2, GATA6, GBP4, GDF10, GFOD1, GFRA1, GGCT, GGT1, GGTA1, GGTLC1, GHR, GIMAP1, GIMAP4, GIMAP5, GIMAP6, GIMAP7, GIMAP8, GINS1, GINS2, GJC1, GLDN, GLIPR2, GLT8D2, GMFG, GNAQ, GNG11, GNG2, GNLY, GPC3, GPD1, GPM6A, GPM6B, GPR146, GPR4, GPRASP1, GPRC5A, GPX3, GRHL1, GRIA1, GRIP1, GRK5, GRTP1, GSN, GYPC, GZMB, H2AZ2, H3-3B, HACD4, HAS2, HBA1, HBA2, HBB, HBEGF, HBG1, HBG2, HCK, HDC, HDGFL3, HECW2, HEG1, HELLS, HES6, HEYL, HGF, HHIP, HIVEP3, HJURP, HLA-DPA1, HLA-DQA1, HLA-DQA2, HLA-DQB1, HLA-DRA, HLA-DRB1, HLA-DRB3, HLA-DRB4, HLA-E, HLF, HMCN1, HMMR, HOXA5, HPCAL1, HPGD, HPGDS, HSD11B1, HSD17B6, HSDL2, HSPA12B, HSPB8, HYAL1, HYAL2, ICAM1, ICAM2, ICAM4, ID2, ID3, ID4, IFI27, IFIT1, IFIT3, IFIT5, IFNGR1, IFT57, IGFBP7, IGSF10, IL18R1, IL1B, IL33, IL33R, IL6, IL6ST, IL7R, INHBA, INMT, INPP1, INPP5A, IPO11, IQCJ-SCHIP1, IQGAP3, IRF1, ITGA1, ITGA5, ITGA8, ITGA9, ITGAM, ITM2A, ITPR1, JAM2, JAM3, JAML, JAZF1, JCAD, JDP2, JUN, JUNB, JUND, KANK2, KANK3, KANK4, KAT2B, KAZN, KCNAB1, KCNJ15, KCNK3, KCNT2, KCTD12, KCTD15, KDELR2, KDM6B, KDR, KIAA0040, KIF11, KIF14, KIF18B, KIF20A, KIF21A, KIF2C, KISS1R, KL, KLF10, KLF11, KLF13, KLF2, KLF4, KLF6, KLF9, KLHL29, KLK11, KMO, KNL1, KNOP1, KNTC1, KRT15, KRT4, LAMA2, LAMA3, LAMA4, LAMC3, LAMP3, LAPTM5, LATS2, LAYN, LBH, LCP2, LDB2, LDB3, LDLR, LEPR, LGALSL, LHFPL6, LIFR, LIMCH1, LIMS2, LITAF, LMCD1, LMO2, LMO7, LMOD1, LOC102724197, LONRF1, LPAR6, LRCH1, LRCH2, LRRC36, LRRC70, LRRC8C, LRRFIP1, LRRK2, LRRN3, LST1, LTBP2, LTBP4, LYVE1, LYZ, MACF1, MACROD2, MAD2L1, MAFF, MAGI1, MAGI3, MAL, MAMDC2, MAOB, MAP2, MAP3K20, MAP3K8, MARCO, MATN2, MB, MCAM, MCC, MCEMP1, MCL1, MCM2, MCM4, MCOLN3, MCTP1, MDK, MEF2C, MEGF9, MEIS1, MELK, METRNL, MFAP4, MFSD2A, MGP, MINDY2, MKI67, MME, MMP1, MMP12, MMP19, MMRN1, MMRN2, MNDA, MOB3B, MRC1, MS4A15, MS4A4A, MS4A7, MSR1, MSRB3, MT1E, MT1M, MT2A, MTARC2, MTFP1, MTURN, MUC5B, MVB12B, MXRA7, MYADM, MYC, MYCT1, MYH10, MYH11, MYL9, MYLK, MYOCD, MYRF, MYZAP, N4BP2L1, NAP1L5, NCALD, NCAPG, NCF2, NCKAP5, NDC80, NDNF, NEBL, NEDD4L, NEDD9, NEGR1, NEK2, NES, NEXN, NFASC, NFATC1, NFIA, NFIL3, NFKBIZ, NHSL1, NICOL1, NID1, NIPSNAP1, NKD2, NOSTRIN, NOTCH4, NPC1, NPNT, NPR1, NPR3, NR2F1, NR4A1, NR4A2, NR4A3, NRN1, NRP1, NTN4, NTRK2, NUF2, NUSAP1, NXF3, OASL, OGN, OLFML1, OLFML2A, OLFML3, OLR1, OMG, OPTN, OTUD1, OTULINL, P2RY14, P3H2, P3H4, PALD1, PALLD, PALMD, PAPSS2, PAQR5, PBX1, PCDH12, PCDH17, PCDH9, PCDHGA1, PCDHGA10, PCDHGA12, PCDHGA2, PCDHGA3, PCDHGA4, PCDHGA5, PCDHGA6, PCDHGA7, PCDHGA8, PCDHGA9, PCDHGB1, PCDHGB2, PCDHGB3, PCDHGB4, PCDHGB6, PCDHGB7, PCDHGC3, PCDHGC4, PCDHGC5, PCLAF, PCOLCE2, PCSK5, PCYOX1, PDE1C, PDE2A, PDE4B, PDE5A, PDGFRA, PDK1, PDK4, PDLIM2, PDLIM3, PDPN, PDZD2, PDZRN3, PEAK1, PEAR1, PEBP4, PECAM1, PGAP1, PGC, PGM5, PGR, PHACTR1, PHACTR2, PID1, PIEZO2, PIGR, PIK3R1, PILRA, PIP5K1B, PKIG, PKNOX2, PLA1A, PLA2G1B, PLA2G4C, PLAC8, PLAC9, PLAGL1, PLBD1, PLCB4, PLCE1, PLCXD3, PLEK2, PLEKHH2, PLLP, PLN, PLOD2, PLPP3, PLSCR4, PLXNA2, PMP22, PNPLA6, PODXL, PPARG, PPAT, PPM1H, PPM1K, PPP1R14A, PPP1R15A, PRAM1, PRC1, PRELP, PREX2, PRF1, PRICKLE1, PRICKLE2, PRKCB, PRKCE, PRKCH, PRKG1, PROS1, PRR5-ARHGAP8, PTGDS, PTGER4, PTGIS, PTN, PTPN21, PTPRB, PTPRC, PTPRD, PTPRG, PTPRM, PTTG1, PTX3, PYCR1, QKI, RAB11A, RAB11FIP1, RACGAP1, RAD51AP1, RAI2, RAMP2, RAMP3, RAP1A, RAPGEF4, RAPGEF5, RARRES2, RASGRF1, RASIP1, RASL12, RASSF2, RASSF8, RBMS3, RBP4, RCAN1, RCCD1, RECK, REEP1, RERG, RETN, RFLNB, RFX2, RFX3, RGCC, RGS13, RGS16, RGS2, RGS5, RHEX, RHOA, RHOB, RHOJ, RHOQ, RHPN2, RMI2, RNASE1, RNF125, RNF144B, ROBO2, ROBO4, ROR1, RORA, RPGR, RRAD, RRAGD, RRM2, RTKN2, RTN1, RUFY2, RUNDC3B, RUNX1T1, RXFP1, S100A10, S100A4, S100A8, SALL4, SAMD4A, SAMD5, SAMD9L, SAMHD1, SAMSN1, SASH1, SBK1, SCARA5, SCARF1, SCD5, SCEL, SCGB1A1, SCHIP1, SCML1, SCN1A, SCN4B, SCN7A, SCNN1G, SDC2, SEC14L1, SEC63, SECISBP2L, SELE, SELENOP, SELP, SEMA3B, SEMA3G, SEMA5A, SEMA6A, SEMA6D, SEPTIN10, SEPTIN11, SEPTIN4, SEPTIN8, SERINC1, SERINC2, SERPINB9, SERPINE1, SERPING1, SERTAD1, SERTM1, SEZ6L2, SFTPA1, SFTPA2, SFTPB, SFTPC, SFTPD, SGCE, SGCG, SGK1, SGK3, SGMS1, SGMS2, SGO2, SH2D3C, SH3BP5, SHANK3, SHE, SHROOM4, SIK2, SIRPA, SKP2, SLC11A1, SLC14A1, SLC18A2, SLC1A1, SLC24A3, SLC25A25, SLC26A2, SLC27A3, SLC2A14, SLC31A2, SLC39A8, SLC44A1, SLC46A2, SLC4A11, SLC6A4, SLC7A7, SLC8A1, SLCO2A1, SLFN11, SLIT2, SLIT3, SMAD6, SMAD7, SMAD9, SMARCA2, SMIM41, SMURF2, SNCA, SNRK, SNTN, SNX1, SNX25, SNX30, SOBP, SOCS2, SOCS3, SORBS1, SOSTDC1, SOX17, SOX7, SPAG4, SPAG5, SPARC, SPARCL1, SPDEF, SPMIP6, SPOCK2, SPP1, SPRY4, SPTAN1, SPTBN1, SRPX, SSTR1, ST6GALNAC5, STAC, STARD13, STARD4, STEAP4, STING1, STOM, STON1, STXBP6, SUSD2, SVEP1, SYNC, SYNE1, SYNM, SYNPO, SYNPO2, TACC1, TAGLN, TAL1, TBX2, TBX3, TBX5, TCEAL2, TCEAL7, TCF21, TCF4, TENT5B, TFAP2A, TFAP2C, TFEC, TFRC, TGFB2, TGFBR2, TGFBR3, THBD, THBS1, THEMIS2, TIE1, TIMP2, TIMP3, TIPARP, TK1, TLR8, TM4SF18, TM6SF1, TMCC3, TMEM100, TMEM178A, TMEM204, TMEM273, TMEM45B, TMEM47, TMEM74B, TMEM88, TMOD1, TMPO, TMT1A, TMTC1, TNFAIP3, TNFRSF17, TNFSF10, TNFSF12-TNFSF13, TNFSF13, TNNC1, TNS1, TNS2, TNXB, TOP2A, TP53, TPBG, TPPP3, TPSAB1, TPX2, TRHDE, TRIP13, TRPV2, TSPAN12, TSPAN18, TSPAN4, TSPAN5, TSPAN7, TTC28, TTK, TTLL7, TUBB6, TYMS, TYROBP, UACA, UBE2C, UBE2T, UBFD1, USP53, UTRN, VAMP3, VAPA, VEGFD, VEPH1, VGLL3, VIM, VIPR1, VSIG4, VSIR, VWF, WASF3, WFDC1, WFDC3, WFS1, WIF1, WWC2, XAF1, XDH, XPO1, YEATS4, ZBED2, ZBTB16, ZCCHC24, ZEB1, ZEB2, ZFP36, ZFPM2, ZNF106, ZNF385B, ZNF677, ZSCAN18, ZSWIM6, ZWINT

Column: CTM2-15-e70177-s002.xlsx-Correlation_analysis-SQ-Gene_ID
Genes (1389): ABCA3, ABCA6, ABCA8, ABCC5, ABCC6, ABHD13, ABI2, ABI3BP, ABLIM3, ACACB, ACKR4, ACOXL, ACP5, ACSL3, ACSL4, ACSL5, ACSS3, ACTA2, ACVRL1, ADA2, ADAMTS8, ADAMTS9, ADAMTSL3, ADARB1, ADCY4, ADD1, ADGRD1, ADGRE1, ADGRE5, ADGRF5, ADGRG6, ADGRL4, ADH1B, ADH7, ADRB1, ADRB2, AFDN, AFF1, AFF3, AGER, AGPAT4, AGTPBP1, AGTR1, AGTR2, AHCYL2, AHI1, AIF1, AIF1L, AIMP1, AK9, AKAP12, AKAP13, ALDH1A2, ALDH2, ALDH3A1, ALKAL2, ALOX5AP, AMIGO2, AMY1A, AMY1B, AMY1C, AMY2A, ANAPC16, ANG, ANGPT1, ANGPTL1, ANKRD10, ANKRD12, ANKRD28, ANKRD29, ANKRD46, ANKS1A, ANOS1, ANPEP, ANXA11, ANXA3, ANXA5, ANXA6, AP1G1, AP1S2, APH1B, APOBEC3B, APOC1, APOC2, APOE, APOLD1, APPBP2, AQP1, AQP3, AQP4, ARAP2, ARAP3, ARGLU1, ARHGAP15, ARHGAP18, ARHGAP20, ARHGAP29, ARHGAP42, ARHGAP44, ARHGAP45, ARHGAP6, ARHGDIB, ARHGEF10, ARHGEF2, ARHGEF3, ARHGEF6, ARID4A, ARIH2, ARL4D, ARL6IP5, ARMCX1, ARRB1, ASPA, ATAD2, ATG12, ATOH8, ATP10A, ATP11A, ATP13A4, ATP1A2, ATP2C2, ATP8A1, ATXN3, ATXN7, AUH, AVPI1, AXL, AZI2, B4GALT4, BBIP1, BCAM, BCHE, BCL11A, BDH2, BEX4, BHLHE41, BICD1, BIRC3, BLTP1, BMAL2, BMP2, BMP7, BMPR2, BOD1L1, BOLA2, BORCS7, BTBD9, BTC, BTG2, BTK, BTN2A2, BTNL9, C14orf132, C16orf54, C16orf89, C1QA, C1QC, C1QTNF7, C1orf116, C1orf162, C1orf198, C1orf21, C1orf54, C3, C4BPA, C5, C5AR1, C7, CA13, CA3, CA4, CAB39L, CABLES1, CACNA1D, CACNA2D2, CADM1, CADPS2, CALCRL, CALD1, CALHM2, CALM1, CAMK2D, CAMK2N1, CAMTA1, CAPN2, CAPN3, CAPN8, CAPNS2, CARD8, CASP8, CAST, CAV1, CAVIN2, CBX7, CCDC102B, CCDC137, CCDC50, CCDC68, CCDC69, CCDC85A, CCDC88A, CCDC92, CCDC9B, CCN2, CCN5, CCND2, CCND3, CCNE1, CCPG1, CCR2, CCSER2, CD151, CD163, CD302, CD36, CD47, CD52, CD59, CD69, CD74, CD81, CD83, CD86, CD93, CDC42SE2, CDC50A, CDH11, CDH5, CDH6, CDK16, CDKN1C, CDO1, CDYL, CEACAM6, CEBPB, CELF2, CELSR2, CEMIP2, CEP104, CEP112, CEP85L, CFAP221, CFAP251, CFD, CFI, CFL2, CFLAR, CFTR, CGGBP1, CGNL1, CHAF1A, CHI3L2, CHMP2B, CHN1, CHRDL1, CLDN11, CLDN18, CLDN5, CLEC10A, CLEC12A, CLEC14A, CLEC1A, CLEC3B, CLIC2, CLIC3, CLIC5, CLK4, CLN5, CLU, CNFN, CNOT6L, CNR1, CNRIP1, COL13A1, COL14A1, COL27A1, COL4A3, COL4A4, COL6A5, COL6A6, COL8A1, COLEC12, COTL1, COX16, COX7A1, CPA3, CPAMD8, CPEB2, CPEB4, CPED1, CPM, CPSF2, CPSF3, CRACDL, CRBN, CREBL2, CREBRF, CRIP1, CRIP2, CRISPLD2, CRTAC1, CSF1R, CSF2RB, CSF3R, CSNK1D, CSRNP1, CSRP1, CST3, CST7, CTDSPL, CTNNB1, CTSD, CTSE, CTSF, CTSH, CTSO, CTSS, CTSZ, CXCL16, CXCL17, CYB5A, CYBB, CYBRD1, CYLD, CYP27A1, CYP2B6, CYP2U1, CYP4B1, CYP4V2, CYSLTR1, CYSTM1, CYYR1, DAAM2, DAB2, DAPK2, DAPL1, DCHS1, DCN, DCSTAMP, DCTN5, DDAH1, DENND2A, DENND2D, DENND3, DENND4C, DEPP1, DIXDC1, DKK2, DKK3, DLC1, DMBT1, DMRTA2, DNAJA1, DNAJC15, DNALI1, DOCK10, DOCK11, DOCK2, DOCK4, DOCK5, DPEP2, DPH3, DPP4, DPT, DPYD, DPYSL2, DQX1, DRAM1, DRAM2, DTNA, DTX4, DUOX1, DUSP1, DUSP22, DUSP4, DUSP6, DUSP8, EBF1, ECM2, EDEM1, EDNRA, EDNRB, EEF1A1, EFCAB14, EFEMP1, EFNA5, EGFL7, EHBP1, EIF1, EIF1AX, EIF3F, EIF4E2, EIF4E3, EIF4EBP2, EIF5, ELAPOR2, ELOA, EMB, EMCN, EMP2, ENG, ENPP2, ENPP4, ENTPD1, ENTREP1, EOGT, EPB41L5, EPDR1, EPHB3, EPOR, EPS15, ERAP2, ERG, ERGIC1, ERMP1, ESAM, ESRP1, ESYT2, ESYT3, ETS1, EVI2B, EVI5, EVL, EXOSC7, EZR, F12, F8, FAABTP, FABP4, FAM107A, FAM107B, FAM114A2, FAM13B, FAM149A, FAM20A, FAM241A, FARSA, FAS, FAT2, FAT3, FAT4, FAXDC2, FBLN1, FBLN5, FBP1, FBRSL1, FBXL3, FBXL5, FBXO32, FBXO38, FBXO41, FCER1A, FCER1G, FCGR2A, FCGRT, FCHO2, FERMT2, FERMT3, FGD2, FGD3, FGD4, FGD5, FGFR1OP2, FGFR4, FGG, FGR, FHL1, FHL5, FHOD1, FIBIN, FILIP1, FILIP1L, FLRT3, FLVCR2, FMO2, FMO5, FNDC3A, FNIP2, FOLR1, FOLR2, FOS, FOSB, FOXA2, FOXF1, FOXP1, FPR3, FRMD3, FRMD4A, FRYL, FRZB, FSTL1, FTH1, FUCA1, FXYD6, FYCO1, FYN, FYRD1, FZD4, GAB2, GAB3, GABRB2, GALM, GALNT10, GAS6, GAS7, GASK1B, GATA2, GATA6, GBP3, GCA, GDA, GDF10, GGA2, GGCT, GGT1, GGTA1, GGTLC1, GID8, GIMAP1, GIMAP2, GIMAP4, GIMAP5, GIMAP6, GIMAP7, GJA4, GK, GKAP1, GLCCI1, GLDN, GLIPR2, GLIS2, GLRX, GMDS, GMFG, GNAQ, GNG11, GNG2, GNS, GOLGA8A, GOLGA8B, GPCPD1, GPD1, GPD1L, GPM6A, GPN1, GPR183, GPR65, GPRASP2, GPRC5A, GPX3, GRAMD2A, GRHL1, GRIA1, GRK3, GRK5, GRN, GSE1, GSPT1, GSTM5, GTPBP8, GUCY1A1, GUCY1A2, GYPC, H2AX, H4C11, HACD4, HAVCR2, HBA2, HBB, HDC, HERC1, HEXB, HGF, HHIP, HIPK1, HLA-DMB, HLA-DOA, HLA-DPA1, HLA-DQA1, HLA-DQA2, HLA-DQB1, HLA-DQB2, HLA-DRA, HLA-DRB1, HLA-DRB3, HLA-DRB4, HLA-E, HLF, HLX, HMCN1, HNMT, HOPX, HOXA10, HOXD10, HPGD, HPGDS, HSD17B11, HSD17B4, HSD17B6, HSDL2, HSPA12B, HSPB8, HYAL1, ICAM1, ICAM2, ICAM4, ID4, IDS, IFI30, IFIT1, IFIT2, IFIT3, IFIT5, IFNGR1, IFT57, IFT88, IGF2BP2, IGFBP7, IGIP, IGSF6, IKBKB, IKZF1, IKZF5, IL10RA, IL11RA, IL18R1, IL1R1, IL33R, IL6R, IL6ST, IL7R, ING3, INMT, INPP4B, IQGAP2, IQSEC1, IRAG1, IRAK3, IRF8, IRS2, ITCH, ITGA1, ITGA8, ITGA9, ITGAL, ITGB2, ITGB8, ITGBL1, ITM2A, IVL, JADE1, JAM2, JAM3, JAML, JCAD, JCHAIN, JDP2, JMJD1C, JUN, JUND, KANK2, KANK3, KANSL1L, KAT2B, KCMF1, KCNAB1, KCNJ8, KCNK3, KCNQ1, KCNT2, KCTD12, KDM6B, KDR, KEAP1, KIAA0040, KIAA0232, KIF13B, KIF9, KL, KLF2, KLF6, KLF9, KLHDC1, KLHL6, KMO, KMT2D, KRT16, KRT19, KRT6A, KRT6B, KRT7, LAMA2, LAMB2, LAMP3, LAMTOR3, LAP3, LAPTM5, LAT2, LATS2, LCORL, LCP1, LDB2, LEPR, LEPROT, LEPROTL1, LGMN, LHFPL6, LIFR, LIG4, LIMCH1, LIMS2, LIPA, LIPH, LITAF, LMO2, LMO3, LMO7, LMOD1, LONP2, LPCAT1, LPIN2, LPXN, LRATD1, LRCH2, LRRC32, LRRC36, LRRFIP1, LRRK2, LRRN4, LSM5, LST1, LTA4H, LTB4R, LTBP2, LURAP1L, LY86, LZTFL1, MACF1, MACROD2, MACROH2A1, MAGEA1, MAGI1, MAGI3, MAL, MAMDC2, MAML3, MAN1C1, MANSC1, MAOA, MAP2, MAP3K3, MAP9, MAPRE2, MARCHF1, MBIP, MBNL1, MBNL2, MCTP1, MECOM, MEF2C, MEF2D, MFAP4, MFNG, MFSD2A, MGLL, MGP, MIA3, MICAL2, MINDY3, MITF, MLKL, MLPH, MMRN2, MNDA, MOB1B, MOB3B, MOXD1, MPC1, MPDZ, MPEG1, MPLKIP, MPP7, MR1, MRAS, MRC1, MRGBP, MRPL30, MRPL40, MRPL52, MS4A4A, MS4A6A, MS4A7, MSLN, MSR1, MSRB3, MT1M, MTCL1, MTHFR, MTMR6, MTURN, MUC1, MUC15, MVB12B, MXD4, MYADM, MYCT1, MYH10, MYO1B, MYO9A, MYOCD, MYRF, MYZAP, MZT2A, MZT2B, N4BP2L1, NAPSA, NCF4, NCKAP1L, NCOA7, NDNF, NEBL, NEDD4L, NEDD9, NELFCD, NES, NEXN, NFASC, NFATC2, NFIA, NFIB, NFIX, NFKBIZ, NHLRC3, NINJ2, NKX2-1, NLRC4, NMU, NNMT, NOB1, NOSTRIN, NOTCH4, NPC2, NPR1, NR1H3, NR2F1, NR3C2, NR4A1, NR4A2, NR4A3, NRGN, NT5DC1, NUDT19, NUP58, OGN, OLFML3, OLR1, ORC6, ORMDL1, OSCAR, OTULINL, P2RY14, PAFAH1B1, PAG1, PAK6, PALM2AKAP2, PAPOLA, PAPSS2, PAQR5, PAQR8, PARD3, PARD6B, PARM1, PARP8, PARVA, PARVG, PBX3, PCDH17, PCDH20, PCDH9, PCDHA1, PCDHA10, PCDHA11, PCDHA12, PCDHA13, PCDHA2, PCDHA3, PCDHA4, PCDHA5, PCDHA6, PCDHA7, PCDHA8, PCDHA9, PCDHAC1, PCDHAC2, PCF11, PCGF5, PCMTD1, PCNX1, PDCD6IP, PDE4A, PDE4B, PDE4D, PDE4DIP, PDE5A, PDE7B, PDGFRA, PDLIM5, PDZD2, PEAK1, PEBP4, PECAM1, PEG3, PER1, PER2, PEX13, PGC, PGM5, PGR, PGRMC2, PHACTR2, PHYKPL, PIAS1, PID1, PIEZO2, PIGR, PIK3C3, PIK3R1, PIK3R5, PIP5K1B, PKDCC, PKNOX2, PLA1A, PLA2G10, PLA2G1B, PLA2G4C, PLA2R1, PLAAT3, PLAAT4, PLAC9, PLCE1, PLCL2, PLEKHH2, PLN, PLPP1, PLPP3, PLSCR4, PLXNA2, PLXNC1, PLXND1, PMP22, PNISR, PNKD, PNPLA6, PNRC2, PODN, PODXL, POLK, PON2, PPARGC1A, PPIG, PPM1A, PPM1K, PPP1R12B, PPP1R14A, PPP1R3E, PPP6C, PRDM16, PREB, PRELP, PREX2, PRICKLE2, PRKAR2B, PRKCA, PRKCB, PRKCE, PRKCZ, PRKG1, PSMA5, PSMC2, PTBP3, PTEN, PTER, PTGDS, PTGER4, PTP4A2, PTPN21, PTPRB, PTPRC, PTPRE, PTPRG, PTPRM, PTPRN2, PTPRO, QSOX1, RAB11FIP2, RAB31, RAB8B, RAE1, RAI2, RAMP3, RAP1A, RAPGEF2, RAPGEF6, RARA, RASA4, RASEF, RASGRF2, RASL12, RASSF2, RASSF3, RBM17, RBMS3, RBPMS, RCSD1, RECK, REEP1, REEP5, REPS2, RERG, RETN, REV3L, RFTN1, RFX3, RGL1, RGL3, RGS3, RGS5, RHCG, RHEX, RHOB, RHOBTB2, RHOJ, RMDN2, RMI2, RNASE1, RNASE4, RNASE6, RNF10, RNF125, RNF130, RNF141, RNF145, RNF146, ROBO2, ROBO4, ROR1, RORC, ROS1, RPL15, RPS15A, RPS6KA2, RPS6KA3, RRAD, RSBN1, RSU1, RTKN2, RTN3, RUFY2, RUFY3, RUNDC3B, RUNX1T1, RXFP1, S100A4, S1PR5, SACK1C, SAMD9L, SAMHD1, SAP18, SAR1A, SAR1B, SATB1, SCARA5, SCARB2, SCEL, SCGB3A1, SCGB3A2, SCN1A, SCN4B, SCNN1B, SDC2, SDC4, SDCBP, SDR16C5, SEC22C, SEC62, SEC63, SECISBP2, SELENBP1, SELENOP, SELP, SELPLG, SEMA3B, SEMA3G, SEPTIN11, SEPTIN4, SEPTIN6, SEPTIN8, SERF2, SERPINB13, SERPINB3, SERPINB4, SERPING1, SESN1, SESTD1, SFPQ, SFTA2, SFTPA1, SFTPA2, SFTPB, SFTPC, SFTPD, SFXN3, SGCD, SGMS2, SGO2, SH2D3C, SH3BGRL, SH3BGRL2, SH3BP5, SH3D19, SH3GLB1, SH3KBP1, SHANK2, SHANK3, SHE, SHROOM3, SHROOM4, SIDT2, SIGLEC1, SIK2, SIPA1L1, SIRT1, SLA, SLAIN1, SLC11A1, SLC15A3, SLC16A5, SLC1A1, SLC22A3, SLC24A3, SLC25A16, SLC25A27, SLC26A11, SLC26A9, SLC27A3, SLC27A5, SLC34A2, SLC35A1, SLC39A8, SLC40A1, SLC41A2, SLC44A1, SLC46A2, SLC46A3, SLC47A1, SLC4A4, SLC7A2, SLC7A7, SLC8A1, SLCO2A1, SLIT2, SLIT3, SLK, SMAD6, SMAD9, SMAP2, SMARCA5, SMARCD3, SMURF2, SNED1, SNRK, SNTB1, SNX1, SNX25, SNX30, SOAT1, SOBP, SOD3, SORBS1, SORBS2, SORT1, SP100, SPARC, SPARCL1, SPATA18, SPATA6, SPIRE1, SPOCK2, SPON1, SPRED1, SPRR3, SPRY1, SPRY4, SPTBN1, SREBF2, SREK1, SRI, SSH2, SSPN, ST3GAL5, ST6GAL1, ST6GALNAC3, STAC, STARD13, STARD9, STK17B, STOM, STX2, STX7, STXBP1, STYK1, SULT1A1, SULT1A2, SUSD2, SUSD4, SVEP1, SWAP70, SYBU, SYNC, SYNCRIP, SYNE1, SYNJ1, SYNPO, SYNPO2, SYTL2, TACC1, TACC2, TAGAP, TAGLN, TANK, TAPT1, TBC1D1, TBC1D24, TBC1D9, TBX2, TBX5, TBXAS1, TCEAL2, TCEAL7, TCF12, TCF21, TCF7L2, TCIM, TDRD10, TECPR1, TENT5A, TENT5C, TFAP2C, TFEC, TGFBR2, THBS1, THSD4, THSD7A, THUMPD3, TIE1, TIMP2, TIMP3, TJP1, TLE2, TM6SF1, TM9SF3, TMED5, TMEM100, TMEM108, TMEM119, TMEM125, TMEM128, TMEM163, TMEM178A, TMEM192, TMEM204, TMEM219, TMEM243, TMEM245, TMEM273, TMEM47, TMEM98, TMF1, TMPRSS4, TMT1A, TMX4, TNFRSF19, TNFRSF1B, TNFSF12-TNFSF13, TNFSF13, TNFSF13B, TNNC1, TNRC6C, TNS1, TNS2, TNS3, TNXB, TOP2A, TP53INP1, TPP1, TPP2, TPPP3, TRAK2, TRAM1, TREM2, TRIB1, TRIM14, TRIM22, TRIM34, TRIM6-TRIM34, TRIM8, TRIQK, TRPC6, TRPV2, TSC22D1, TSC22D3, TSPAN4, TSPYL1, TTC22, TTC28, TTN, TUBA1A, TUSC1, TXNDC11, TXNIP, TYROBP, UACA, UBA7, UBE2D3, UBE2I, UBL3, UBXN7, UGT1A1, UGT1A10, UGT1A3, UGT1A4, UGT1A5, UGT1A6, UGT1A7, UGT1A8, UGT1A9, UNC13B, UPK1B, UQCC3, USP25, USP3, USP53, UVSSA, VAMP5, VAPA, VASN, VEPH1, VGLL3, VIM, VIPR1, VNN2, VPS13A, VSIG2, VSIR, VTI1B, VWA5A, VWF, WDFY3, WDR19, WDR75, WFDC1, WFS1, WIF1, WSB1, WWC1, WWC2, YIPF6, YPEL2, YPEL3, ZBED3, ZBTB16, ZBTB20, ZBTB46, ZC3H7A, ZCCHC24, ZDHHC17, ZEB2, ZFPM2, ZFYVE16, ZNF106, ZNF25, ZNF331, ZNF385B, ZNF567, ZNF682, ZNF704, ZNF750, ZNF83, ZNRF1

Column: CTM2-15-e70177-s008.xlsx-AD_peptides-Gene_Symbol
Genes (114): ADRB2, AKT1, ANXA1, ANXA2, ARAF, BTLA, C1R, CACNA1C, CALM1, CBL, CD247, CD28, CD3E, CD79A, CDK1, CDK2, CDK4, CENPA, CFTR, CREB1, CRK, CTNNB1, DCX, DYRK1A, EFS, EGFR, ENO2, EPB41, EPHA1, EPHA2, EPHA7, EPHB1, EPOR, ERBB2, FER, FES, FGFR1, FGFR2, FGFR3, FLT1, FLT4, FRK, GAB1, GAB2, GABRB2, GPSM2, GRIK2, GSK3B, HAVCR2, INSR, IRS1, IRS2, JAK1, JAK2, JAK3, KDR, KIF2C, KIT, KRT6B, KRT8, LAT, LCK, LYN, MAPK10, MAPK12, MAPK14, MAPK3, MAPK7, MAPKAPK3, MET, MPZL1, MST1R, MUSK, NCF1, NTRK2, PDCD1, PDGFRB, PDPK1, PECAM1, PFKFB3, PGR, PIK3R1, PLCG1, PLCG2, PLEK, PPP2CB, PRKAR2A, PRKAR2B, PRKCB, PRRX2, PTK2, PTK2B, PTPN11, PTPN12, PTPN6, PXN, RAF1, RASA1, RBL2, RET, RPS6, RYR1, STAT4, SYK, TEC, TH, TNNT1, TYK2, TYRO3, VASP, VCL, YES1, ZAP70, ZBTB16

Column: CTM2-15-e70177-s008.xlsx-AD_kinases-PepProtein_UniprotName
Genes (76): ADRB2, AKT1, ANXA1, ANXA2, ARAF, ATF1, BTLA, CBL, CD247, CD28, CD3E, CD79A, CDK1, CDK2, CDK3, CDK4, CDK5, CENPA, CFTR, CREB1, CRK, EGFR, EPB41, EPHA2, EPHA3, EPHA4, EPOR, ERBB2, FER, FES, FGFR1, FGFR2, FGFR3, FYN, GAB1, GAB2, GPSM2, GRIK2, GSK3A, GSK3B, HCK, INSR, IRS1, IRS2, JAK1, JAK2, JAK3, KIF2C, KIFAP3, KIT, LAT, LCK, LYN, MERTK, MET, MPZL1, MST1R, NCF1, NTRK1, NTRK2, PDPK1, PECAM1, PLCG1, PLCG2, PLEK, PPP2R1A, PTK2, PTK2B, RAF1, RASA1, RET, SRC, TEC, TYK2, VASP, ZAP70

Column: CTM2-15-e70177-s008.xlsx-AD_kinases-converted_alias; CTM2-15-e70177-s008.xlsx-AD_kinases-name; CTM2-15-e70177-s006.xlsx-Cox_regression_AD-Supplementary_Table_S9_Estimates_of_univariate_Cox_proportional-hazards_for_DEGs_coding_for_regulated_kinases
Genes (110): ABL1, ABL2, AKT1, AKT2, ALK, ATM, AURKA, AURKB, AXL, BMX, BRAF, BTK, CAMK1, CAMK2A, CAMK2G, CAMK4, CDK1, CDK2, CDK3, CDK5, CDK6, CHEK1, CSK, DAPK1, DYRK1B, EGFR, EPHA2, EPHA3, EPHA4, EPHB2, ERBB2, FER, FES, FGFR1, FGFR2, FGFR3, FGR, FYN, GSK3A, GSK3B, HCK, IGF1R, INSR, ITK, JAK1, JAK2, JAK3, KDR, KIT, LCK, LYN, MAP2K1, MAP2K2, MAP2K3, MAP2K4, MAP2K5, MAP2K6, MAP2K7, MAP3K5, MAP3K6, MAP3K8, MAPK1, MAPK3, MAPKAPK2, MATK, MERTK, MET, MST1R, MTOR, NEK6, NTRK1, NTRK2, PAK1, PAK2, PDGFRA, PDGFRB, PKMYT1, PRKAA1, PRKACA, PRKCA, PRKCB, PRKCD, PRKCE, PRKCG, PRKCH, PRKCI, PRKCQ, PRKCZ, PRKD1, PRKG1, PTK2, PTK2B, PTK6, RAF1, RET, RPS6KA1, RPS6KA2, RPS6KA3, RPS6KA4, RPS6KA5, RPS6KB1, SGK1, SRC, SYK, TSSK4, TYK2, WEE1, WEE2, YES1, ZAP70

Column: CTM2-15-e70177-s008.xlsx-SQ_peptides-Gene_symbol
Genes (85): AKT1, ANXA1, ANXA2, ARAF, BTLA, CALM1, CBL, CD247, CD3E, CD79A, CDK1, CDK2, CDK4, CRK, CTNNB1, DYRK1A, EFS, EGFR, ENO2, EPB41, EPHA1, EPHA2, EPHA7, EPHB1, EPOR, ERBB2, ERBB3, ERBB4, FER, FES, FGFR1, FGFR2, FGFR3, FLT1, FLT4, FRK, GAB2, GSK3B, HAVCR2, INSR, IRS1, IRS2, JAK1, JAK2, JAK3, KDR, KIT, KRT6B, KRT8, LAT, LCK, LYN, MAPK1, MAPK12, MAPK3, MAPK7, MAPKAPK3, MET, MPZL1, MST1R, NTRK2, PDGFRB, PDPK1, PECAM1, PGR, PIK3R1, PLCG1, PLCG2, PPP2CB, PRRX2, PTK2, PTK2B, PTPN11, PTPN6, PXN, RAF1, RASA1, RB1, RET, SYK, TEC, TYK2, TYRO3, YES1, ZAP70

Column: CTM2-15-e70177-s008.xlsx-SQ_kinases-PepProtein_UniprotName
Genes (63): AKT1, ANXA1, ANXA2, ARAF, BTLA, CBL, CD247, CD3E, CD79A, CDK1, CDK2, CDK3, CDK4, CDK5, CRK, EGFR, EPB41, EPHA2, EPHA3, EPHA4, EPOR, ERBB2, FER, FES, FGFR1, FGFR2, FGFR3, FYN, GAB2, GSK3A, GSK3B, HCK, INSR, IRS1, IRS2, JAK1, JAK2, JAK3, KIT, LAT, LCK, LYN, MERTK, MET, MPZL1, MST1R, NTRK1, NTRK2, PDPK1, PECAM1, PLCG1, PLCG2, PPP2R1A, PTK2, PTK2B, RAF1, RASA1, RB1, RET, SRC, TEC, TYK2, ZAP70
